Paper: PMC8244196 (part 4 of 4)
Source: Rummagene, which extracts columns of genes from supplementary tables. Genes are given as human symbols even where the study used another organism, and not in the table's order.

Column: 12906_2021_Article_3340.nxml--ACT_MDA-MB-453; 12906_2021_Article_3340.nxml--I3C_MCF-7; 12906_2021_Article_3340.nxml--I3C_MDA-MB-436; 12906_2021_Article_3340.nxml--I3C_T47D; 12906_2021_Article_3340.nxml--WA_MCF-7
Caption: degree centralities from each subnetwork. The result from this analysis is reported in Table **2**  Top 5 genes from the subnetworks of each dataset based on their betweenness and degree centrality scores, depicting compound-specific signature genes in each cell lineTRIM25ELAVL1APPRNF4NXF1
Genes (5): APP HNRNPL ELAVL1 TRIM25 ESR2

Column: 12906_2021_Article_3340.nxml--CKI_MCF-7; 12906_2021_Article_3340.nxml--I3C_ZR751
Genes (5): ELAVL1 APP RNF4 TRIM25 HNRNPL

Column: 12906_2021_Article_3340.nxml--I3C_MDA-MB-157
Genes (5): BAG3 CUL3 ESR2 HNRNPL TRIM25

Column: 12906_2021_Article_3340.nxml--I3C_MDA-MB-231
Genes (5): ESR2 HNRNPL CDH1 CUL3 ELAVL1

Column: 12906_2021_Article_3340.nxml--WA_MDA-MB-231
Genes (5): ELAVL1 RNF4 NXF1 TRIM25 APP
